Paper: PMC8766444
Source: Rummagene, which extracts columns of genes from supplementary tables. Genes are given as human symbols even where the study used another organism, and not in the table's order.

Column: 41598_2022_4939_MOESM1_ESM.docx-0-ABL1
Caption: BM samples from 19 healthy donors and **2**  Supplementary Information
Genes (12): BRAF, CEBPA, CBLC, CSF3R, CALR, ASXL1, CBL, CBLB, BCORL1, ATRX, CDKN2A, BCOR

Column: 41598_2022_4939_MOESM1_ESM.docx-0-CUX1
Caption: BM samples from 19 healthy donors and **2**  Supplementary Information
Genes (12): GNAS, IKZF1, IDH2, GATA1, HRAS, IDH1, ETV6, FBXW7, FLT3, GATA2, DNMT3A, EZH2

Column: 41598_2022_4939_MOESM1_ESM.docx-0-JAK2
Caption: BM samples from 19 healthy donors and **2**  Supplementary Information
Genes (11): NOTCH1, KDM6A, PDGFRA, MPL, PHF6, KIT, JAK3, KRAS, NRAS, KMT2A, NPM1

Column: 41598_2022_4939_MOESM1_ESM.docx-0-PTEN
Caption: BM samples from 19 healthy donors and **2**  Supplementary Information
Genes (12): STAG2, U2AF1, SRSF2, SMC1A, SMC3, RAD21, PTPN11, TP53, SF3B1, RUNX1, SETBP1, TET2
